Paper: PMC8613503
Source: Rummagene, which extracts columns of genes from supplementary tables. Genes are given as human symbols even where the study used another organism, and not in the table's order.

Column: 2961747.f11.docx-0-Gene_symbol
Caption: Table S3: information of targets and ligands  Click here for additional data file
Genes (5): MAPK1, PIK3R1, RXRA, SRC, TP53

Column: 2961747.f2.docx-0-ABL1
Caption: Table S2: compound target names  Click here for additional data file
Genes (47): ABO, ADAM17, ADH1C, ADH5, ADK, AKR1B1, AKR1C1, AKR1C2, AMD1, CDK5R1, CDK6, CFD, EPHX2, FKBP1B, FKBP3, GCK, GFER, HMGCR, HMOX1, HNF4G, HNMT, HSD11B1, HSD17B1, HSP90AB1, HSPA8, IGF1R, IL2, INSR, ITGAL, ITK, IVD, JAK2, JAK3, KDR, KIF11, KIT, LCK, MMP9, PARP1, PCK1, PLAT, PLK1, SLC6A14, SLC6A3, SLC6A5, SLC6A7, TNNC1

Column: 2961747.f2.docx-0-AKR1C3
Caption: Table S2: compound target names  Click here for additional data file
Genes (45): AHR, AKT2, ALB, ALOX12, ALOX15, ANXA5, APOA2, AR, ATP2A1, AURKA, BACE1, BCL2L1, BHMT, BIRC7, BLVRB, CA2, CASP1, CASP3, CASP7, CBR1, CEBPG, CFB, CSK, CTSL, CXCL8, CYP1A1, CYP2B6, MAPT, NR1I2, NR1I3, NR3C2, PADI4, PCTP, PDE4B, PDE4D, PDE5A, PDK2, PDPK1, PGR, PIK3CG, PIM1, PPIG, PTP4A3, RFK, SLC6A9

Column: 2961747.f2.docx-0-CBS
Caption: Table S2: compound target names  Click here for additional data file
Genes (45): AKR1A1, ALOX5, ALOXE3, CCNA2, CDK2, CES1, CHEK1, CRABP2, CTNNA1, CTSB, CTSK, CTSS, CYP2C8, CYP2C9, DCK, DHODH, DPEP1, DPP4, EGFR, FLT1, FLT4, PLA2G10, PLA2G2A, PNMT, PPARA, PPARD, PPARG, PPP1CC, PRKACA, PRKCQ, PROCR, PSAP, PTPN1, PTPN11, PYGL, RARA, RARB, RARG, RBP4, REN, RORA, RXRB, S100A9, SLC6A2, SLC6A4

Column: 2961747.f2.docx-0-EIF4E
Caption: Table S2: compound target names  Click here for additional data file
Genes (45): ALOX15B, CASP8, CASP9, CYP17A1, ELANE, EPHB4, ERBB4, ESR1, ESR2, ESRRA, ESRRG, F10, F11, F2, F7, FABP3, FABP5, FABP6, FABP7, LCN2, LTA4H, MAOA, MAOB, MAP2K1, MAPK10, MAPKAPK2, MDM2, MET, MIF, MME, MMP12, MMP13, MMP2, MMP3, MMP8, MTAP, NQO1, NQO2, NR1H2, NR1H3, NR1H4, SLCO1B1, SLCO1B3, SLCO2B1, TDP1

Column: 2961747.f2.docx-0-FECH
Caption: Table S2: compound target names  Click here for additional data file
Genes (46): ADAM33, AKR1B10, AKR1B15, CTSF, DHFR, FGFR1, FGFR2, FKBP1A, FNTA, GART, GC, GLO1, GM2A, GRB2, GSK3B, GSTA1, GSTP1, GSTT2B, HCK, HDAC8, SDS, SEC14L2, SERPINA1, SHBG, SHMT1, SOD2, STS, SULT1E1, SULT2A1, SULT2B1, SYK, TEK, TGFB2, TGFBR1, TGM3, THRA, THRB, TPSB2, TRAPPC3, TTPA, TTR, TYMS, VDR, WAS, XIAP, ZAP70
